Gene lists read by software from the paper's tables and supplementary files (Rummagene). Names were converted to human gene symbols, whatever the organism studied; row order is not kept.

Genes (6): IL2, IL4, IL10, IL7, IL6, IL22
Column: v1.xml-Table_1-Cytokine

Paper: PMC13027392
